Paper: PMC7719282 (part 2 of 2)
Gene lists read by software from the paper's tables and supplementary files (Rummagene). Names were converted to human gene symbols, whatever the organism studied; row order is not kept.

Column: mmc15.xlsx-CRA002390_up-Geneid; mmc15.xlsx-CRA002390_up-Geneid_1
Caption: Supplementary table 5
Genes (883): MELK, OPN3, C1QC, ARHGEF11, SIRPD, TCN2, RNASE3, SERPINB8, KIF2C, KIF18B, VSIG4, MACIR, MEF2A, ORMDL2, DTL, LONRF3, WFDC1, FAH, APOL4, KLHL30, NTSR1, CKS2, SH3RF1, TEX2, WASF1, GPX1, SLC22A16, SPATS2, PNPO, NLRC4, SKA3, MAFB, EZH2, NECTIN2, PDK4, TMTC2, CNTLN, CSTB, PHAF1, TMTC1, COL6A3, TOP2A, TRMT6, EXO1, CDCA5, FGD2, ARHGAP24, IL17RA, MARCHF1, CCDC88A, ATP5MF, JPH4, CSGALNACT2, SLC16A8, MYO10, PLPP3, AIMP2, ITGAM, PCTP, XIRP2, CECR2, TNFRSF17, NUBP1, ILK, SLITRK4, RAPH1, ABCD1, PUDP, ZWINT, ETS2, DOCK1, NET1, DYNLL1, RNASE6, PYCARD, PHETA2, S100A9, PLEKHN1, GRIK1, GUCY2D, UAP1L1, STARD8, LMO2, CENPF, SHROOM1, FKBP1B, BCKDK, RBBP8, STBD1, ITGB2, H2AJ, MKI67, HEXB, SLC2A9, FUCA2, C1orf226, MRPL37, LPL, ATP23, CPED1, TYRO3, LILRB5, SPHK1, SNAPIN, ANO5, TPX2, CAPNS1, UPP1, HK2, CDC20, STS, TRMT9B, CREG1, PTGR1, ATP6V1B2, CEP55, H1-0, ARPIN, TIMM8B, SLCO4A1, PPARGC1B, PNP, SCIMP, MYO7A, ACVRL1, ELOVL3, KCNQ1, OAS1, ARHGAP31, ZBTB32, SEMA3G, NDUFAF1, DEPDC1B, FOXM1, COPA, CENPW, IQSEC3, SYN2, HTRA1, NT5DC2, TMEM51, RAD51AP1, BUB1B, GINS2, DLGAP5, SNX32, IDH1, MGME1, IFI44, EPHB2, SEC24D, DEPDC1, HK3, CDC6, SIGLEC16, ACTB, PPARG, SMCO4, TFEC, MCM2, ADAMTS2, AGRN, ASGR2, STIL, GPRC5D, CPE, LGALS3, E2F2, ATP6V0A1, GSTZ1, C1QB, MILR1, GNG5, SH3PXD2B, CYBB, ACO2, ERI2, CTSB, PLSCR1, ACVR1B, PBK, BATF2, SERPINB10, GRN, NPC2, NCEH1, UNC5A, C5, DNAJC15, DNASE1L1, HMOX1, ACER3, TROAP, CPM, GADD45G, TEDC2, RAB34, OTULINL, ME1, CYP1B1, BLVRA, ORAI3, SIRPB2, HEBP1, POMP, COL8A2, HLA-DQA2, MT1F, KIF23, MAOB, PSEN2, FLVCR2, CDCA2, KIF14, MCEMP1, EAF1, GLRX, RRM2, OCRL, GALNT2, ZBTB43, SRGAP1, PYCR1, RPS6KC1, MAOA, ASPH, NLRP3, H4C8, MED20, MMP17, GPT2, TXNDC5, CALCRL, MARVELD1, HGF, AFMID, P2RX4, GCNT1, VSIG10L, CTSD, AURKA, ZC3H12C, COPB2, GPRC5C, ANKLE1, CERS6, COPS3, NHSL3, MAP2K1, ARSB, TIMP2, PPT1, SIGLEC9, POGLUT2, AGPAT2, SOWAHD, NMNAT2, POLQ, EGFL7, G6PD, GEMIN7, SHCBP1, CDC42BPB, ACOX2, MTARC1, PSMB7, H1-10, PDIA5, GNS, UQCR10, TALDO1, DLC1, LILRB4, GSR, SPTLC2, NOL3, GLDN, C14orf119, TMEM38A, RPH3A, MGST1, KCNK13, LAMC1, DPYD, SMAD1, FTL, CDKN3, ICA1, RUMY4, EAF2, SOCS6, TMEM205, RAB39A, KNL1, BHLHA15, TMCC2, CTNNA1, HMMR, JAG1, PRR16, RASGEF1B, ANG, RBMS2, EXOSC4, SHMT1, SPAG5, MTHFD2, LIPA, SNX3, EIF4EBP1, HLA-DQB2, HASPIN, PTPRO, CMPK2, IGLL5, CLSPN, CLTCL1, CTTNBP2NL, SEMA6B, KIAA0930, DUSP3, ACCS, EPSTI1, NETO1, GPR34, C1orf162, HAVCR2, APP, TRPM2, AP2S1, PICK1, CMTM4, ATP6V1F, CD86, FES, CD163, CLEC12A, CENPA, SIGLEC12, CD38, C1QA, CPNE8, ZNF215, CDK1, NCAPG, ANLN, GLMP, BIRC5, KNSTRN, LDHA, VIM, RPL17, TRIQK, IRF5, SKA1, MAFG, KCNN3, UACA, TMEM70, F5, STAB1, KCTD12, DEPP1, RPL26L1, EIF6, CD33, OTOF, SEC23B, SPR, CTSA, PLA2G7, PIP5K1B, UCHL1, P2RY1, FLT3, RBX1, SMTN, MFSD1, GBGT1, PRR11, TICRR, ADPRH, CLIC4, TRIP13, DHCR24, KIFC1, DRAM1, MS4A4E, MYO1E, CA2, APCDD1, SLC38A7, GAS2L3, DNAJC13, MS4A6A, STEAP3, JAK2, ECE2, PTPMT1, GPNMB, NIBAN2, CTSL, FADS1, CDT1, EPS8, EHD4, ALCAM, TMEM150B, CCNA2, CLCN4, CXCL10, CLEC4D, MRPL12, HESX1, GPR84, VDAC1, PLIN2, HCCS, CPNE2, MTCH2, MITF, GAS6, SMIM10, XXYLT1, HP, ERMAP, TPST1, TTK, TMEM144, SAP30, JADE3, INKA1, TIMP4, SLC43A3, TMEM37, TIPE2, CCR2, CORO2B, ARHGAP29, ALDH1L2, TYMS, ICAM5, OLFML2A, EMILIN2, PTGFR, CD36, NME1, AREG, RGS16, YPEL4, CAPN3, MPND, CCNB1, SMARCD3, PRDX3, HSD17B4, LHFPL6, E2F1, TBC1D2, FAM89A, SLC16A14, MATCAP1, CHRFAM7A, MAN2B1, PADI2, PAQR4, GABARAP, AURKB, ZNF213, CNIH4, PGD, RAB20, MACC1, INSR, BZW2, OAS2, ALOX15B, RAB44, ANXA4, GLB1, ELL2, PSTPIP2, RNASE1, DENND1A, DNAH8, NDUFB5, PTGFRN, SNX8, LTBR, IRAK3, FN1, MRPL51, CTNND1, PSPH, SH3BP4, CCDC200, NETO2, ESPL1, KIF11, LDLR, PKM, UGGT2, RBP7, KIAA1958, GTSE1, CLDN7, MYBL2, RAB13, SCD, PLP2, CD180, ORC1, GRINA, CDCA3, SLC39A11, PAPSS1, CYBRD1, ROGDI, MND1, WNT5B, YWHAE, PPP1R26, LACC1, OAS3, TMEM121B, ANXA5, SLC2A5, CAT, HVCN1, CATSPER1, CTSH, TIMP1, IGF2BP3, EXT1, KLHL8, CCR1, LTAP1, JUP, RENBP, FAM20A, ITSN1, SDC1, UBE2E2, TBC1D8, ATP6V0D1, S100A10, TUBG1, EBI3, HMGB3, MMP14, STARD13, FBXO43, ANXA2, SRGAP2B, MMP19, HLX, COX8A, GRB10, DAAM2, EREG, LMNB1, CDC25A, PRC1, HIGD2A, TNFSF10, FAM20C, CLPB, BUB1, NKIRAS2, UBTD1, DSE, LRP3, MACROH2A1, CFP, TRAPPC5, CKAP2L, MPDU1, MCM10, CENPU, MYD88, MET, C1orf115, ST14, SIAH2, KCNE1, IL10, CCNB2, FBN2, CDK5, CES1, MT1X, CD163L1, TRIM71, ADAMDEC1, TRIM7, TK2, ARL4A, SASH1, HOXA9, MED8, GM2A, RXFP2, IFNGR1, ITFG1, TMT1A, HDLBP, OPLAH, ADAM15, CTSZ, PLBD2, FCRL5, CYP19A1, SYK, SEPTIN10, COX5A, IL1R2, KIF4A, MFGE8, BRCA2, CORO1C, ZNF100, LTA4H, SERPING1, SLFN12, PCSK9, NOS1AP, AKIP1, GSTO1, PRRG1, NEK2, S100A8, ECHDC3, PLD3, SAMSN1, HK1, KCTD3, IL18, FAM151B, MAPK6, MRPL23, GAPDH, FH, SCARB2, ITGA7, GNPDA1, TP53I3, MARCO, SLC1A3, HADHB, NAGA, MZB1, NFIA, NRIP1, SQOR, SMIM34, P2RX7, FLT1, MT1E, TMEM106A, MPV17L2, GYG1, PLA2G15, SPATS2L, PER1, PNKD, BCAT1, NDUFS4, POU2F3, ARPC1B, KCNMA1, IGF1, FEZ2, MGST2, VENTX, ADA2, RUMY2, SPRY2, STAC3, TLN2, FGD4, EBLN2, SH2D4A, TK1, UBE2C, CAPG, NREP, COMMD9, FRRS1, SLFN11, BCKDHA, IFNGR2, CLEC12B, NRG1, MX1, PRELID1, GINS3, AMPH, S100A6, TOR4A, CLIC1, ADAP2, C17orf58, NCAPH, IRF8, PLIN3, RUFY4, PKMYT1, BMAL2, CARD6, RUMY1, PRRT4, GALK1, FABP5, AGTRAP, TYMP, NEK3, KCNE3, TULP2, CBX2, METTL9, PLBD1, CDCA8, CH25H, ZNG1A, LHFPL2, SGMS1, PSMA6, SPC24, LAP3, SYNE3, CDC42BPA, PGM2, SPC25, MYOF, ST6GALNAC3, CSNK2A3, BACE1, IFI35, SPAG17, PRDX1, MCM4, CAV1, CD1D, LDLRAD3, LGALS1, SDHC, VCAN, GCAT, FZD5, FGD6, E2F7, HTR1F, KIF20A, TMEM255B, KCNK5, SQLE, TMIGD3, ADAM9, SH3TC1, SIGLEC11, FAM3B, GAA, CIMIP2A, CD300C, TDRD9, ALDH3B1, JCHAIN, DIAPH2, KIF15, AGFG1, CLTA, NUSAP1, ALG14, RNF135, CIT, TSPO, ALDH2, HDAC9, COLGALT1, NUDT16, CRLS1, PCK2, FZD2, FRMD4B, EIF4G1, ANO10, CHKA, TNS3, FSTL3, GABRR2, FKBP9, CD1A, SDC4, GGH, RXRA, CDKN2B, SORT1, DERA, PDSS1, SIGLEC1, E2F8, XRCC4, BTK, PSMB2, HJURP, CLEC1B, DDIT4, ENO1, GFRA2, IQGAP3, SIL1, CBR1, PAX8, SLC1A5, COQ5, SERPINB1, ERLIN1, RUSC2, PDGFC, ITGA1, RNF182, SDHD, PLK1, UNC13B, ZNF366, PLA2G4A, SAPCD2, ASPM, TMEM45A, MRPL15, KL, NLN, SRD5A1, GASK1B, SPTSSA, ADISSP, FKBP5, PKP4, RNASE2, IGFBP2, CD302, MAP2K6, FAT2, C3AR1, GPER1, YWHAG, RHCE, NDUFA8, RLN3, C2, NUF2, MERTK, ALDH4A1, AK4, FIG4, RHEB, ESCO2, SULT1A1, MICU1, CTIF, MAP3K6, OLAH, CHST13, ODAD3, MS4A4A, GLDC, SCPEP1, FCN1, BMF, MSR1, MAN2A2, MGAT1, PLOD1, SGIP1, SHTN1, CDC45, STT3A, ALDH9A1, PCLAF, CLHC1, IFTAP, WNT11, JDP2

Column: mmc15.xlsx-CRA002390_up-GeneSymbol
Caption: Supplementary table 5
Genes (884): JADE3, CAV1, TNFSF10, SNX8, CDKN2B, RAB34, DEPDC1, SQLE, NTSR1, NUSAP1, DNASE1L1, PTGFRN, VENTX, TMEM205, CBX2, DLGAP5, OLFML2A, SNX32, FAM20C, STARD13, POLQ, MATCAP1, FCRL5, S100A8, SKA1, TMEM38A, PLPP3, PDK4, NIBAN2, IGFBP2, CMTM4, GTSE1, PNPO, WNT11, SULT1A1, CENPU, NLRP3, CBR1, FADS1, EXOSC4, SDHC, PBK, FEZ2, SPHK1, CLEC1B, IQGAP3, E2F7, ERMAP, DENND1A, SYK, PGM2, MYO10, KIAA1958, TNFRSF17, GLDN, ITGA7, NLRC4, TFEC, HCCS, ECE2, PTPRO, RBBP8, CDKN3, JCHAIN, RLN3, NCAPH, PAX8, TRMT9B, BZW2, SNX3, ATP6V0A1, TMTC2, ALDH9A1, MT1E, IL17RA, VIM, FBN2, STAC3, COMMD9, PKP4, CDK1, SGIP1, ALG14, SH3BP4, FZD2, ELOVL3, MCM2, APCDD1, WASF1, ST14, ANXA4, TMEM37, MMP14, C5, RGS16, G6PD, HESX1, IGF2BP3, NUBP1, EIF6, SMTN, SMIM10, GM2A, ACOX2, KNL1, CAPNS1, MAPK6, ASPH, EXO1, RUFY4, SHMT1, RNASE6, SPATS2L, LDLR, ACVR1B, PNP, S100A9, UPP1, MKI67, SCD, PRR11, F5, TP53I3, SIGLEC16, CAPG, TBC1D8, TXNDC5, MCM10, FGD4, CTSB, DEPP1, MICU1, RAPH1, EAF1, RXRA, ZNG1A, HK1, PIP5K1B, GFRA2, NRG1, HEBP1, DIAPH2, AIMP2, CAPN3, FRRS1, TEX2, TRMT6, CTTNBP2NL, CLIC1, PAQR4, KCNMA1, EAF2, TMEM255B, PSMB2, IRF8, PPP1R26, NDUFB5, FLT3, KIF4A, BIRC5, PLBD1, HVCN1, JPH4, SPR, RHCE, KCTD3, SAP30, ADAP2, PSPH, EPSTI1, VSIG4, LAP3, FIG4, MGST2, HK3, P2RX7, HMMR, ROGDI, RNASE1, SLCO4A1, SEMA6B, PSTPIP2, TMT1A, BRCA2, FLVCR2, SCARB2, SH3PXD2B, DERA, MPV17L2, SPATS2, MACC1, MPND, MRPL51, NKIRAS2, HJURP, ACVRL1, ECHDC3, LACC1, TNS3, LHFPL6, CTSL, PKM, HAVCR2, RHEB, RNF135, E2F8, GNPDA1, HDLBP, GPRC5D, DEPDC1B, COL6A3, DSE, EIF4G1, GALNT2, JAG1, ANXA5, ZNF213, AFMID, ORC1, PAPSS1, FAM20A, AREG, ACO2, ACCS, PLD3, ARPC1B, RBP7, PRDX1, GPR34, ANO10, STS, TIMP1, RPL26L1, ARHGEF11, MILR1, FAT2, TRAPPC5, OAS3, C17orf58, GSTO1, MAP2K1, MARVELD1, SPTSSA, CPNE8, EBLN2, STIL, AKIP1, MRPL37, SERPINB8, DNAJC15, MAP3K6, PNKD, CYBB, GLMP, SH3RF1, SOCS6, ATP6V1B2, IFTAP, IL10, SIL1, HK2, FOXM1, MITF, DAAM2, CYBRD1, WNT5B, COX5A, RAB20, ALOX15B, PLP2, MGME1, PPARGC1B, KIFC1, GCAT, SNAPIN, SEMA3G, CLTA, OPLAH, SYN2, PRC1, CSNK2A3, CEP55, HLX, UQCR10, CAT, PLIN3, CHKA, NME1, RPS6KC1, ITSN1, CDT1, AGRN, GSTZ1, FABP5, KCNQ1, TPST1, KIF18B, GGH, CKAP2L, AGPAT2, GLB1, FAM47E-STBD1, FH, PLEKHN1, CTIF, HIGD2A, ZNF100, TROAP, GBGT1, TULP2, ESPL1, LAMC1, CENPA, ARHGAP29, GRINA, MS4A6A, CATSPER1, MAFG, STEAP3, H1-0, MET, NCAPG, H2AJ, PDGFC, ANO5, PER1, XRCC4, FGD2, KIF2C, TALDO1, E2F1, RPH3A, CLCN4, JAK2, LILRB5, MYO1E, KCNN3, TOP2A, MAP2K6, CYP1B1, CD302, SLC16A14, SPRY2, MFGE8, GINS3, RUMY2, MMP17, ALDH4A1, SDC1, HGF, PCLAF, CCR1, NUDT16, SH2D4A, HDAC9, CLDN7, ABCD1, ALDH1L2, RAB39A, CD180, KIAA0930, RNF182, MRC1, PRDX3, PHAF1, AP2S1, STARD8, NDUFA8, C3AR1, NUF2, PTGFR, AGTRAP, ITGB2, SOWAHD, COPS3, AK4, ORAI3, TEDC2, NAGA, NOS1AP, CALCRL, CTSD, ETS2, TRIM71, CLHC1, KLHL30, MMP19, NLN, GLRX, MYO7A, OAS2, ZNF366, TRIP13, SYNE3, MEF2A, LHFPL2, CMPK2, PADI2, AURKA, CERS6, OTULINL, CD36, ARL4A, YWHAE, GASK1B, SH3TC1, SLC1A5, CIT, SLC43A3, SAPCD2, FKBP5, GPT2, CENPF, H4C8, MAOA, TLN2, FGD6, NDUFS4, MGST1, EPHB2, NT5DC2, TYMP, BATF2, SLFN12, UNC13B, ERI2, PCK2, FAM151B, MT1F, C1QC, ZC3H12C, GEMIN7, NRIP1, SIGLEC9, HMGB3, CTNND1, SIGLEC1, LDLRAD3, CCR2, IFNGR2, DPYD, TMCC2, NEK3, PHETA2, HSD17B4, BUB1, MCM4, BMAL2, C1QB, P2RX4, RUSC2, MSR1, ZBTB43, COPB2, DUSP3, MCEMP1, GAS2L3, OTOF, COPA, CTSA, GPER1, RNASE3, SMARCD3, ASGR2, GALK1, CPED1, IFI44, SIAH2, MND1, SIRPD, ELL2, CDC6, SHTN1, NEK2, PRRT4, BCKDK, STT3A, RBX1, LTAP1, SHCBP1, CES1, ICA1, DYNLL1, GAS6, SLC2A9, SRD5A1, WFDC1, INSR, KCNK13, GCNT1, BUB1B, SLC39A11, PGD, ARHGAP31, GAPDH, GSR, SGMS1, TTK, ADAM9, LDHA, MRPL23, CH25H, LTBR, MYBL2, SERPINB10, FKBP9, C1orf115, VDAC1, COQ5, CECR2, TMEM150B, NFIA, PKMYT1, RXFP2, RAB44, LIPA, CTNNA1, PSMB7, SRGAP2, CD163L1, LTA4H, ADAMTS2, SKA3, TK2, APP, HTR1F, CLPB, NCEH1, NETO2, TBC1D2, TMEM51, CCNB2, KIF15, CCDC88A, ANXA2, IFI35, CSTB, PICK1, ITGAM, ARHGAP23, TIPE2, TUBG1, KLHL8, CDC42BPB, UGGT2, ADISSP, MELK, PLIN2, EMILIN2, KIF20A, PLK1, ARHGAP24, KIF11, SLC2A5, LONRF3, LRP3, ITFG1, ADAMDEC1, IL18, TIMP2, GPR84, CSGALNACT2, OCRL, SPTLC2, UNC5A, C1orf162, SMAD1, PCTP, GPX1, IRF5, GNS, CDC25A, EXT1, CLTCL1, S100A10, MAOB, TICRR, ANLN, SIGLEC11, TIMP4, KCNK5, HTRA1, PTPMT1, RPL17, CDK5, BHLHA15, HOXA9, MRPL15, SEC23B, CA2, TIMM8B, DDIT4, EHD4, BMF, ZWINT, PSEN2, HADHB, NHSL3, COLGALT1, SQOR, FAM89A, CHRFAM7A, CD38, NOL3, UBE2C, COL8A2, PYCARD, TYMS, CYP19A1, CDC20, FBXO43, OAS1, SDC4, CTSZ, ATP5MF, LMNB1, PTGR1, PLA2G4A, YWHAG, VSIG10L, CD86, NDUFAF1, OPN3, ACTB, CRLS1, MERTK, SRGAP2B, DOCK1, PDIA5, PLA2G15, NECTIN2, ADA2, ESCO2, SLC1A3, MACROH2A1, CNTLN, TRIM7, C1orf226, NPC2, MRPL12, OLAH, CNIH4, VCAN, CLEC4D, CDCA5, LILRB4, GYG1, SEC24D, TOR4A, SCPEP1, EREG, CLIC4, FRMD4B, MPDU1, GINS2, PRELID1, UACA, GRB10, ATP23, FCN1, TYRO3, KCNE3, GADD45G, E2F2, PLBD2, MED20, CDC42BPA, GABRR2, YPEL4, FSTL3, CDCA8, C14orf119, CXCL10, CORO1C, FAH, CCDC200, DNAJC13, GNG5, TMEM106A, GRIK1, SERPINB1, AGFG1, XXYLT1, CDCA2, SLC38A7, RUMY1, RASGEF1B, NMNAT2, RAD51AP1, MGAT1, CCNA2, S100A6, STAB1, CCNB1, SPC25, FAM3B, FUCA2, SLITRK4, CHST13, JUP, ALDH2, MZB1, HMOX1, MFSD1, ME1, IGLL5, AURKB, CYFIP1, MYD88, IL1R2, IRAK3, SRGAP1, TCN2, EIF4EBP1, SHROOM1, SDHD, RAB13, GPRC5C, TMEM144, ERLIN1, MAN2A2, BLVRA, KNSTRN, FN1, ATP6V1F, TMEM121B, CD300C, APOL4, TMTC1, DRAM1, EGFL7, IFNGR1, ASPM, KCTD12, FKBP1B, HLA-DQB2, PRR16, PCSK9, FZD5, PUDP, PRRG1, SLC22A16, KL, MTHFD2, IGF1, NET1, MTCH2, BTK, PLSCR1, MYOF, LGALS1, IDH1, WASHC2A, ALDH3B1, ITGA1, RNASE2, MARCO, PLA2G7, SPAG17, TPX2, MS4A4A, UCHL1, GRN, CLEC12B, KIF23, BCAT1, PYCR1, BACE1, TMEM45A, ADAM15, CPNE2, EZH2, SAMSN1, ENO1, TSPO, HASPIN, GUCY2D, CTSH, CD163, P2RY1, TK1, POU2F3, PSMA6, CPM, CD1D, SPC24, TRPM2, SLC16A8, CIMIP2A, COX8A, FLT1, SLFN11, SPAG5, XIRP2, MX1, SERPING1, PPARG, HEXB, ACER3, CENPW, SORT1, FTL, SIGLEC12, UAP1L1, PRICKLE4, ADPRH, JDP2, ATP6V0D1, NETO1, ALCAM, CD33, SMCO4, ANKLE1, MAFB, LMO2, POMP, LGALS3, DTL, RENBP, LPL, ILK, ANG, PPT1, ODAD3, PDSS1, RRM2, CLEC12A, HP, MED8, GPNMB, C1QA, KCNE1, CREG1, CKS2, GABARAP, CARD6, ARSB, ST6GALNAC3, POGLUT2, CDC45, C2, MAN2B1, GAA, NREP, METTL9, DNAH8, EBI3, SASH1, KIF14, TDRD9, MT1X, IQSEC3, CDCA3, CLSPN, ADORA3, TMEM70, CORO2B, UBE2E2, FES, RBMS2, ICAM5, SCIMP, PLOD1, INKA1, CFP, ORMDL2, H1-10, MACIR, TRIQK, CPE, GLDC, DHCR24, HLA-DQA2, SIRPB2, BCKDHA, MS4A4E, DLC1, AMPH, CD1A, ZBTB32, RUMY4, ZNF215, UBTD1, EPS8

Column: mmc15.xlsx-CRA002390_down-Geneid; mmc15.xlsx-CRA002390_down-Geneid_1
Caption: Supplementary table 5
Genes (575): SLC4A4, MME, CCR3, SIGLEC8, DPYSL4, DIXDC1, NECTIN3, TMEM273, TMIGD2, ZFPM1, ZNF831, MUC16, C1orf21, CHI3L1, ST8SIA1, SYNE2, CLIC5, C14orf132, ABCB1, SAMD10, SYDE2, TMEM63C, TSPYL1, LRFN2, RAB11FIP5, CXCL1, KBTBD6, DTHD1, NSG1, TSPAN2, AKAP5, KLF12, KIF19, TSHZ2, ESRP2, RBKS, NCALD, PTGDR2, ZC3H13, CORO6, NCR1, KRT23, TBC1D19, SELENOM, PLEKHG3, MYO6, KPNA5, NMT2, MORC4, G0S2, AGAP1, OSM, MYH11, NTN1, CTSF, SLC45A4, SPEF2, REELD1, IQCN, PHF1, ST8SIA6, NHERF1, MYBL1, KANK3, DRAXIN, GIMAP7, SAMD3, HYDIN, IFNG, PPM1N, RXFP4, CACNG6, NUTM2G, SBSPON, CEP126, PTCH1, HRH4, LRRC43, ZNF266, GNAL, SCD5, NEO1, TMEM67, CD6, BEGAIN, A2M, CARD11, ZNF574, APOLD1, PBXIP1, PRKCH, PROCR, PRR5L, C17orf67, TTC22, TMEM45B, LRATD2, SVIP, PARD6B, ADGRG5, EID3, MGAT4A, MUC6, SIGIRR, RHEBL1, LLGL2, PCBP4, NAP1L3, B4GALNT4, PRKCQ, SFN, CACNA2D2, NTRK1, KIR2DS4, ANGPTL6, DENND11, RRAS2, LTF, CA8, PYHIN1, CMTM2, CDHR3, ZNF568, DENND2B, C8G, NECTIN1, RAPGEF6, ERBB2, SLC1A7, PRSS23, RPUSD2, PURA, GPX2, LRFN3, KLRB1, TMEM117, CAMK2N1, CABP4, KRTCAP3, NOG, RAI14, FCGR3A, JAKMIP2, ZFP82, ARK2C, JADE2, USP51, MYO16, GATA2, EPHB1, CLC, CCR9, SH2D1B, ARID4B, SLPI, JAKMIP1, WNT1, CD247, BMPR1A, LIM2, FHAD1, HECTD2, MYBPH, MAF, DNAJB1, DOK4, LGALS9B, ZNF439, EXOSC6, CSRP2, SGSM1, TFDP2, DUSP2, GLI1, CCDC136, GDF11, APBB1, RNF17, ARHGEF25, ASPRV1, SARDH, TMIE, XCL1, PTGS2, CEP43, FCRL6, ANKRD18A, SYCE1L, HCAR2, LITAF, ZBTB20, TNRC6C, SYTL2, HLA-DQB1, MAB21L2, MSC, ZNF329, CRY1, TOPORS, MS4A2, ENO2, IKZF2, UST, SPON2, SLC35F3, YES1, CCDC102A, CCN3, TPPP, LBH, EFHC2, RBFOX2, PHF24, ISM1, TNFRSF10C, CRISP3, KLRF1, NMUR1, GZMB, PRDM8, ZNF461, PGM2L1, KIR2DL3, HOMER1, EPHX4, NPIPA2, CD200R1, TKTL1, DMPK, WHRN, ZNF91, TRIM74, NKG7, WNT10B, NTN4, GSTM2, RNF144A, PTGDR, TTC39B, B3GAT1, TPSAB1, IL17C, ARHGAP33, SLC30A4, SMAD9, GSTM1, B4GALNT3, FAM169A, TSPOAP1, CHSY3, CASS4, ATP1A3, MARCHF9, SBK1, PFN2, ANKRD12, MTERF2, KIR2DL1, CXCL8, LTBP4, CLEC18A, PPP2R2B, F2RL2, PLCD1, ARHGEF38, NUAK1, CATSPERG, PTGDS, DNAH10, PSIP1, GCC2, CAMP, PLEKHA5, DBH, KRT5, LYPD2, SPOCK2, HKDC1, PLCL1, CRYBG2, COL18A1, PER3, ZFYVE28, FGFRL1, TSPYL4, NRXN2, TCN1, ZEB1, KIRREL3, PRF1, ID3, CLCF1, ITM2A, KIF21A, CBX7, NSMCE3, CFH, HYAL1, SGCD, SEMA5A, SH2D2A, FAT4, LAMA2, IGIP, CCL28, JUND, B3GALT2, CD40LG, SFI1, CACNG8, KIF5C, HABP4, LMTK3, MIB2, CHRNE, ZDHHC11, MRFAP1L2, MAGEE1, SYT5, PPFIA3, EBF4, CST7, CCDC85C, TSEN54, SPTLC3, ADGRB2, PDIA2, ZMAT4, UGT2B11, COL6A2, AKR1C3, SYNE1, GLB1L2, ACTN3, GLI3, PPP1R16B, RHOBTB3, PGLYRP1, SLC25A29, TIGD3, SOX13, CXCL5, LRIG1, VTN, MLF1, AKAP12, MMP23B, SCAI, VLDLR, GSC, ZCCHC18, ADGRE3, SKAP1, YPEL1, GPR171, SYTL3, KIR3DL1, TMEM182, SLC2A4RG, ZNF775, C16orf54, KLF2, P3H4, AK5, PHEX, EPB41L4A, ETS1, TMSB15B, PZP, DYRK2, RNF43, GSTA1, IRGM, BCL11B, CDHR1, ATP5MGL, IGFBP3, BCL9L, SOX8, GCNT4, ADAM23, SMIM18, COQ10A, NAA80, DHRS3, GKAP1, GRAMD1C, TJP3, SMKR1, H1-4, PGGHG, PATJ, LCNL1, ZNF718, AUTS2, HES4, FAM43A, AOC1, GOLGA8B, PKD2L2, ZNF853, HSD17B3, ZNF600, KIF3A, PALS2, MYO3B, SORBS2, GK5, GZMM, IL7R, CXCR2, PDZD4, KNDC1, RORA, SRSF12, COLGALT2, S1PR5, SPATA31G1, NEBL, CD3E, CEP78, ZNF519, CD2, RSF1, PMAIP1, ASNS, COL13A1, PITPNC1, EDARADD, ZNF365, C19orf84, SGPP1, CILP, NAP1L2, KIT, BFSP1, SEMA4C, WNT7A, DMRTC2, AJM1, ADAM22, PRSS33, FAM131B, CKB, ARL4D, PTPN4, PHLDB2, NEXMIF, AKT3, TBX21, TOX, EGR3, SHISAL2A, ARVCF, PODN, APBA1, HIVEP2, HPCAL4, PLXNA3, NFATC2, SCT, FEZ1, ZAP70, ZNF830, CFAP36, RASAL3, GCSAML, PDGFD, ZXDB, ITGB8, KY, TBC1D10C, HDC, MKRN3, AGFG2, ZNF540, MATK, CWF19L2, FHL1, EFNA5, CRIP2, ARL4C, ADAMTS1, CPA3, EXPH5, TGFBR3, SMAD7, PPP1R35, RGMB, CHIC1, C17orf107, NCR3, DEFA3, KIF21B, CARNS1, IL2RB, GPR153, RADX, BTG2, RBM14-RBM4, MAP9, TTC9, KLRG1, AGBL3, CLDND2, ALOX15, CDKN1C, CFAP45, LGR6, RUNX3, SYTL1, RAPSN, ANK3, CXCR1, FRMPD3, SMYD3, TLE2, AJAP1, TSHZ1, GRIP1, SPATA21, ANKS6, ZBED2, SLC4A7, HEATR4, FGFBP2, ZDHHC11B, CD34, MPHOSPH8, XCL2, MAP1B, RAB11FIP4, IL5RA, CA11, TGM3, CCDC184, RGS17, OLR1, CROCC2, TTC16, LRRC56, KRT2, MARCKSL1, GPR68, ORM2, CIMAP1A, ODAD1, PLEKHH2, KCNK17, FGF9, TPM2, AMOT, SFTPD, PLEKHA1, BMERB1, ANKRD36C, RPS6KA5, SLC45A3, TM4SF19, GAS1, ESR2, CFAP92, KLKB1, STAT4, CD320, TMEM238, PLXNA4, PTPRS, PRSS57, ENPP3, ENPP5, NEURL1, KRT72, GATA3, PTK7

Column: mmc15.xlsx-CRA002390_down-GeneSymbol
Caption: Supplementary table 5
Genes (580): AKAP5, DMPK, DMRTC2, HABP4, PRF1, DNAH10, TSPYL4, CD3E, LYPD2, LGALS9B, HECTD2, PDZD4, RORA, WHRN, MUC6, DBH, HOMER1, TMIGD2, GNAL, SLC25A29, CDHR1, ANK3, TFDP2, PHLDB2, JUND, KCNA3, VTN, HYAL1, GSTM2, SYNE2, FAM131B, AJM1, ARL17A, CCDC85C, RAB11FIP5, LBH, CKB, GCC2, EBF4, ITGB8, SIGLEC8, PTPRS, SOX13, TLE2, AGBL3, RRAS2, PGGHG, IL7R, IL5RA, KRT5, TBC1D10C, CRIP2, GSC, CORO6, ARVCF, SIGIRR, PROCR, ARHGEF38, RXFP4, DENND2B, IFNG, SEMA5A, AK5, NTN4, PTGDR2, ZNF91, LCNL1, MIB2, PGM2L1, LAMA2, RNF144A, GAS1, LRIG1, TMEM273, ALOX15, TRIM74, PLEKHH2, SYTL1, HES4, ABCB1, FGFBP2, NCR1, CLIC5, PHEX, DEFA3, PLCD1, TIGD3, CACNA2D2, PITPNC1, CFAP92, CDHR3, C17orf107, ARHGEF25, KLF12, ESR2, C19orf84, ISM1, NCR3, MATK, SLC4A4, EPB41L4A, USP51, PHF1, ADAM22, CHSY3, CTSF, TOX, TTC22, AUTS2, RAPGEF6, GPX2, ZFYVE28, NPIPB3, SMYD3, BCL11B, COLGALT2, SCT, MAP1B, CPA3, SAMD10, ESRP2, PTGDR, SYDE2, LITAF, KANK3, RUNX3, ANKRD12, PTCH1, GCNT4, ENPP3, PLXNA3, TMEM45B, SYT5, YPEL1, CRYBG2, FGF9, CILP, TMEM63C, DOK4, CASS4, SRSF12, FGFRL1, NRXN2, TCN1, RBKS, SH2D1B, NTRK1, TSPYL1, SFTPD, IGFBP3, PRKCQ, CEP78, MAF, FCRL6, EPPK1, PLCL1, TPM2, MAB21L2, ARK2C, KIR2DL3, TMIE, CCR9, TMEM117, CA11, ARID4B, NTN1, ID3, WNT10B, ZNF718, CD320, ZNF365, YES1, MAP9, PATJ, MME, CCL4, RNF17, ADGRB2, TMEM67, SFI1, BTG2, ENO2, GZMM, ZNF853, SOX8, AJAP1, ZNF568, FAM169A, CXCL8, NMUR1, CSRP2, PTGDS, SPEF2, MYO3B, TGFBR3, PDIA2, DTHD1, GRAMD1C, CARNS1, RAPSN, GCSAML, DPYSL4, CCDC102A, B3GALT2, CEP126, ASPRV1, SGCD, TMSB15B, KLRF1, CACNG8, DIXDC1, MTERF2, KIRREL3, FAM43A, MKRN3, ZNF329, ASNS, RGS17, GDF11, ZNF540, PTPN4, GRIP1, APBA1, CABP4, ETS1, ARL4C, B4GALNT4, CD200R1, NECTIN3, AGAP1, ZNF461, DYRK2, TSPOAP1, RAB11FIP4, NOG, APOLD1, SVIP, ZFPM1, SCD5, BMPR1A, TPSAB1, CCDC184, SAMD3, CHIC1, SPATA31G1, PPP1R16B, TSHZ1, GK5, CATSPERG, MS4A2, SMAD9, ANKS6, PLEKHG3, CBX7, MMP23B, DRAXIN, MLLT6, ZNF831, HLA-DQB1, EFHC2, APBB1, RADX, RBM14-RBM4, ZBED2, EFNA5, GLB1L2, TTC39B, CEP43, KRT23, B4GALNT3, ACTN3, PGLYRP1, AGFG2, CD34, CLEC18A, CAMK2N1, PZP, TGM3, TBX21, ANKRD36C, NFATC2, AKR1C3, FCGR3A, GLI1, GSTM1, RASAL3, COL18A1, LRFN3, ARL4D, PPM1N, ST8SIA1, MAGEE1, P3H4, SCAI, PMAIP1, AMOT, ANGPTL6, HEATR4, SPON2, KIR2DL1, NAP1L2, KRT72, IQCN, ZNF266, CACNG6, SYCE1L, RNF43, IL2RB, CIMAP1A, B3GAT1, PRSS57, C16orf54, PPP2R2B, ADGRG5, NUAK1, LRFN2, LMTK3, JADE2, EPHX4, ZEB1, HPCAL4, EID3, EPHB1, MPHOSPH8, DHRS3, HDC, NSMCE3, SH2D2A, ITM2A, TNRC6C, PARD6B, CXCR1, STAT4, WNT1, C14orf132, KIR3DL1, ARHGAP33, SBSPON, MYBL1, CD6, SMIM18, CFAP36, RHEBL1, F2RL2, TM4SF19, LRRC43, TTC16, SGSM1, GPR68, CFH, MSC, LRATD2, SYNE1, CHRNE, MARCKSL1, JAKMIP2, EGR3, MORC4, S1PR5, ZNF519, FRMPD3, CD247, ZNF439, FHL1, HRH4, C8G, NEO1, CHI3L1, GIMAP7, NMT2, NPIPA2, TNFRSF10C, PKD2L2, GLI3, NKG7, PODN, SORBS2, ZAP70, ZCCHC18, MYO16, ZFP82, CARD11, ZNF830, SEMA4C, KLRG1, SPTLC3, KLKB1, NEURL1, SLC45A3, KIF21A, SLC35F3, PRDM8, ZNF600, COL13A1, MGAT4A, NAP1L3, CRY1, CCL28, HSD17B3, RPS6KA5, ATP1A3, NEXMIF, SBK1, SGPP1, TJP3, PLEKHA1, NEBL, KBTBD6, ANKRD18A, ZMAT4, KLRB1, ERBB2, PRR5L, ZNF775, ODAD1, CST7, SFN, TOPORS, CLDND2, BEGAIN, PRSS23, TTC9, FHAD1, ADGRE3, EDARADD, AKAP12, LTF, PSIP1, NUTM2G, ORM2, TSEN54, PLXNA4, HYDIN, PPP1R35, XCL2, KCNK17, PBXIP1, RBFOX2, CCL4L2, AKT3, DUSP2, KPNA5, C17orf67, ZBTB20, CCR3, SKAP1, ZDHHC11, PYHIN1, HIVEP2, RSF1, KY, GPR153, RPUSD2, ZNF574, PER3, COL6A2, EXPH5, MYBPH, PURA, ADAM23, PRSS33, SLPI, KLF2, TMEM238, CCL5, NCALD, CD2, CRISP3, RAI14, SMKR1, IL17C, CA8, PDGFD, H1-4, ZXDB, PTK7, MYH11, ZC3H13, LRRC56, MUC16, CYP2D7, JAKMIP1, UGT2B11, ST8SIA6, OLR1, PRKCH, TKTL1, FAT4, FEZ1, CXCL1, SYTL2, SYTL3, KIF19, C1orf21, WNT7A, LGR6, KNDC1, CCL3L1, TSPAN2, SLC30A4, CXCL5, LLGL2, TSHZ2, MLF1, CAMP, CFAP45, CCDC136, UST, PPFIA3, ADAMTS1, PLEKHA5, OSM, SPOCK2, DNAJB1, KRT2, KIR2DS4, IGIP, GOLGA8B, SLC1A7, MYO6, EXOSC6, CWF19L2, TPPP, CXCR2, ZDHHC11B, DGKK, PFN2, LIM2, G0S2, PTGS2, SMAD7, BMERB1, CMTM2, BCL9L, A2M, SLC2A4RG, KIT, TMEM182, SLC4A7, RHOBTB3, NECTIN1, SPON1, KIF3A, CDKN1C, KIF5C, GZMB, CLC, COQ10A, IKZF2, KRTCAP3, GATA2, SPATA21, CLCF1, VLDLR, GSTA1, IRGM, GPR171, DENND11, GKAP1, PCBP4, HKDC1, XCL1, CCL4L1, HCAR2, TBC1D19, RGMB, CD40LG, SHISAL2A, ATP5MGL, SLC45A4, SELENOM, NHERF1, SARDH, ENPP5, NSG1, KIF21B, GATA3, LTBP4, AOC1, BFSP1
